Gene lists read by software from the paper's tables and supplementary files (Rummagene). Names were converted to human gene symbols, whatever the organism studied; row order is not kept.

Genes (39): AFF3, AKR1C1, ALPP, CALCOCO1, CAV1, CAVIN1, CCN2, CES1, CLDN1, COLEC12, CXCL8, CYP1A2, FXYD5, GBP1, GDF15, GREB1, IFI16, IFI27, IFITM1, IGFBP3, KLK5, KLK6, KLK8, KRT17, KRT5, KRT81, L1CAM, LCN2, LIF, MYEOV, NCAM2, NRCAM, PGR, PTGS2, S100A9, TFF1, TFF3, TGM2, TINAGL1
Column: pone.0117818.s002.xls-1st_replicate-Target_Name; pone.0117818.s002.xls-2nd_replicate-Target_Name
Caption: Livak and Schmittgen [27] with two biological replicates. The corresponding data are listed in **S2 Table**  RT-qPCR validation data.The table lists the RT-qPCR data of 40 selected genes from the candidate set. The ViiA 7 Real-Time PCR System (Applied Biosystems, Darmstadt, Germany) was used for RT-qPCR analysis. Data analysis was performed as described in Livak and Schmittgen [27] with two biological replicates and GAPDH as reference gene.(XLS)  Click here for additional data file

Genes (52): ACKR3, ACSS1, AFF3, AKR1C1, ALPP, APOL6, ATP2A3, BASP1, CALCOCO1, CAV1, CAVIN1, CCN2, CES1, CLDN1, COLEC12, CXCL8, CYP1A2, ECI2, FXYD5, GBP1, GDF15, GREB1, IFI16, IFI27, IFITM1, IGFBP3, KLK5, KLK6, KLK8, KRT17, KRT5, KRT6A, KRT75, KRT81, L1CAM, LCN2, LIF, LONRF2, LRATD1, MYEOV, NCAM2, NRCAM, PGR, PTGS2, RGL3, S100A9, STXBP2, TCIM, TFF1, TFF3, TGM2, TINAGL1
Column: pone.0117818.s003.xls-Tabelle1-hgnc_symbol
Caption: for 36 out of 40 candidate genes. The whole set consisted of 54 genes (**S3 Table**)  DE genes revealed by RNA-Seq analysis.The table lists the genes which were significantly differentially expressed (DE), i.e. genes with a fold change (FC) of at least two and a false discovery rate (column padj) of at least 0.05. Multiple testing correction of p-values (column pval) was done according to Benjamini and Hochberg. Genes are annotated with the HUGO Gene Nomenclature Committee (HGNC) [98] symbol and identifier (ID), Ensembl ID as well as Entrez ID [99]. Furthermore the table stores gene description as well as GO annotation for corresponding biological processes (BP). The conducted statistical test is given in the column Test (B vs. A). The five two sample tests included BT474 vs. HCC1954, BT474 vs. BTR50, HCC1954+T vs. HCC1954, BTR50+T vs. BTR50, and BT474+T vs. BT474. The column baseMeanA holds the base mean, i.e. the mean of the counts divided by the size factors, for the counts of condition A. An analogous definition holds for baseMeanB. The column baseMean holds the mean of baseMeanA and baseMeanB. The FC, i.e. the ratio (baseMeanB+1)/(baseMeanA+1) is stored in the column foldChange. Analogously, the log2 FC is stored in the column log2FoldChange.(XLS)  Click here for additional data file

Genes (50): ACSS1, AFF3, AKR1C1, ALPP, APOL6, ATP2A3, BASP1, CALCOCO1, CAV1, CAVIN1, CCN2, CLDN1, COLEC12, CXCL8, CYP1A2, ECI2, FXYD5, GBP1, GDF15, GREB1, IFI16, IFI27, IFITM1, IGFBP3, KLK5, KLK6, KLK8, KRT17, KRT5, KRT6A, KRT75, KRT81, L1CAM, LCN2, LIF, LONRF2, LRATD1, MYEOV, NCAM2, NRCAM, PGR, PTGS2, RGL3, S100A9, STXBP2, TCIM, TFF1, TFF3, TGM2, TINAGL1
Column: pone.0117818.s003.xls-Tabelle1-ensembl_gene_id

Paper: PMC4339844
